Paper: PMC4761283
Gene lists read by software from the paper's tables and supplementary files (Rummagene). Names were converted to human gene symbols, whatever the organism studied; row order is not kept.

Column: v1.xml-Table_4-Name_of_TFs
Genes (34): TFAP2C, EGR3, GATA1, BPTF, ELF2, NKX3-2, HOXB6, NHLH1, SPZ1, GFI1, NFE2L1, RREB1, PAX5, MZF1, FEV, MAZ, SPIB, MTF1, TFAP2B, HIC1, GABPA, TCF4, SP1, KLF12, ZNF148, PATZ1, KLF4, TFDP1, ARNT, MAFB, YY1, SPI1, MYOD1, GTF2I
